Source: Rummagene, which extracts columns of genes from supplementary tables. Genes are given as human symbols even where the study used another organism, and not in the table's order.

Genes (8): ALDH1A1 CD44 GAPDH MMP2 SOX2 TWIST1 VIM ZEB2
Column: mmc1.docx-2-Supplementary_table_3_Oligonucleotide_sequences_used_in_the_present_study

Paper: PMC10933389
